Source: Rummagene, which extracts columns of genes from supplementary tables. Genes are given as human symbols even where the study used another organism, and not in the table's order.

Genes (23): ITGB4 COL4A1 TP63 CLDN1 F11R PARVB COL6A2 CDH1 SNAI2 ACTRT3 ITGA7 ITGA4 CDH3 COL9A3 SNAI1 DSP OCLN FLNC COL4A4 JUP MPZL2 MYLK2 RAC3
Column: main.nxml--Symbol
Caption: adhesion, cell-skeleton organization and EMT programs. As shown in the heatmap (Fig. 6b and **Table 1**)  A list of differentially expressed genes related to cell adhesion and cell motilityOCLNCLDN1F11RMPZL2DSPJUPCDH1CDH3ITGB4ITGA4ITGA7COL4A1COL4A4COL6A2COL9A3ACTRT3FLNCMYLK2RAC3PARVBSNAI1SNAI2TP63

Paper: PMC6582208
